Paper: PMC7495043
Gene lists read by software from the paper's tables and supplementary files (Rummagene). Names were converted to human gene symbols, whatever the organism studied; row order is not kept.

Column: mmc5.xlsx-IPA_Upstream_Drivers_-_p-values-Enriched_IPA_Upstream_Drivers_log10_p-value_reported; mmc5.xlsx-IPA_Upstream_Drivers_-_Z-Scores-Enriched_IPA_Upstream_Drivers_Z-Score_reported
Caption: not enough genes in the list to calculate a Z-score, N/A is reported. See **Table S4**  Table S4. Gene Set Analysis Results Using Ingenuity Pathway Analysis and GSEA with GO and KEGG Terms on the DEGs from the Peripheral Subsets, Related to Figure 4See Table S3 for gene lists
Genes (1120): PTPN1 PCDH11Y CCNB1 CYLD GIMAP1-GIMAP5 UBE3A TBK1 GPR39 CTBP2 PRKCSH PRL DEPDC1 TRAF3 CD2 MAPT TNFSF11 HOXA9 CARTPT KIT MLST8 CACNA1C GCLM BATF2 PEX14 PTGES BCL2L1 MID1 PRKCA PRG3 NEK6 CNOT3 EDN2 SRC IFRD1 ITGB3 MXD3 SNRK STK11 NCR2 ASCC1 IGF1 PRKAA1 NEUROD6 GCNT1 CHRM1 NRDE2 TBPL1 SPP1 TRIM66 SDC1 HSF2 SPRY1 BMX CCNT1 SAMSN1 IL2RG NFATC2 KHDRBS2 CAMK2B NDRG1 PPP1CA CEBPA SAFB2 ACVR1B ZFHX3 ANTXR1 MAPK1 IL2 CD274 APOA1 PLAA EFNA1 HSP90B1 BTRC ZNF580 BIRC2 TNK1 CDC42 TRIM24 TERF2 DUSP10 FKBP10 CTDSPL RTKN INSIG2 PARG RAMP3 SUPT16H ATXN3 FZD9 MMP1 LCK CYP1A1 TRIM5 MED6 FOXP3 ARHGAP21 SDHA RHO CTNNB1 GNAO1 IBSP CHUK DUSP5 ITGA7 TGM2 PTPRJ ELF3 TIGAR SAFB BAX HSF1 DDX17 IGF1R DUOX1 ELK3 RBFOX1 NFIL3 FGF14 DDX21 SDC4 IRAK4 HIVEP2 PTK2B CDK5R2 TRIM58 CSN1S1 DRD3 GTF2I LONP1 NUCB2 CSRP3 NTRK2 NR3C1 TAX1BP3 LARP1 EBF1 NQO1 BMP15 FAAH TEC IFNAR2 VAV3 ANGPT2 LUC7L3 TLR3 KLF11 IL15 PPRC1 IFNL1 FLT1 GAD1 PTGFR NFKBIE RIGI FUBP1 MNT CNBP IFNA14 HTT TOR2A SMARCA4 CDK19 GNRH1 DRD1 RLIM PTPRE TAF4B IFNA5 PLK2 POU4F3 RPS6KA4 CLCN1 TNF ELF4 G0S2 MLH1 RNASEL SIGLEC7 PTGER4 SHARPIN HDAC1 SIRT1 SREBF1 CCDC22 VRK2 TLR4 BRD2 PRCP IFNE TLR9 SOX5 HGF NR1D1 ACKR2 CRY1 APOC2 TRADD SPINT1 HGS PKD1 FGF21 POU2AF1 IER3 STAT2 TPR IFNLR1 SP110 GPNMB IFNA7 NAMPT SPRY2 PPP1R1B CREBZF ELOC FLI1 ACVR1C SENP1 EHD1 IKBKG SLC1A1 FGF18 NOTCH1 RGS1 ACOT8 VCAN ITGAV DGAT2 FN1 PIM1 ESR1 TREX1 COL7A1 F2RL1 RICTOR APP CSK PARPBP MVP KLF13 ATM USF2 FUS IFNG PDGFRA IL1B YY1 TLR1 AGR2 TFAP2A HEXIM1 TRPC4AP TNFRSF13C SLC1A5 POR HLX EFNA2 NGFR TGFBR2 SLC1A2 FOXP1 RING1 THEM4 NCAM1 LRRC4 CELA1 SIRT7 EXT2 SH3RF1 NFAT5 IL33 GSK3B GRIP1 SIGLEC9 CD38 FANCD2 CXCL1 PRC1 CDK9 EIF2AK3 KLB DDX5 PYGO1 NOD2 GNA14 NUP107 GPHB5 MKNK2 DIABLO RNF20 ABCA1 ADAM17 QRFP RNASEH1 CLEC11A MTF2 KAT5 VIP PRKG2 CAV1 SDC2 EGR2 ARHGDIA MYD88 MED21 EFNA4 HIF1A SP2 MEFV CHD4 PSAP PCGF5 S1PR3 DNAJB6 TRIM50 EIF2AK2 GPS1 CD40 MUC4 ITGB1 TIMP3 F7 CUL4B ADIPOR2 INSIG1 TFF1 MMP12 ACSL4 SEC63 LYN JAK2 TSC2 NPC2 VPS18 PHF8 CLDN7 COL18A1 PHF10 PIGG CR2 GPS2 GNRH2 SUPT5H CNTF CXCL12 FMR1 GHRH ACP1 TGFA SCD ILF3 NIPBL PLCG2 RAP1GAP BCL2L14 HELLS LPAR1 PROC GPC1 ZNF143 FAIM2 HOXB9 NTF4 KCNN4 PRKD2 DACH1 NQO2 TRPM8 ADRB3 SREBF2 STC1 ZNF426 DDIT3 CD44 IRF9 IFNA10 CD86 MC1R TRPV1 ERFE NR5A2 PIM3 EFNA5 HCRT PPP3CC MST1R VAV1 BARHL2 HOXA4 NCOA6 CEBPD RPS6KA5 CST3 ECSIT ETS2 CSNK2A1 CD40LG INSR PRR13 TP63 CTSG PIWIL4 RHOA FBXO42 HDAC3 ETV6 SMAD7 SOCS1 MDC1 PTPRR TBX21 PTPN11 MSI2 GCLC MYB KCNE3 SERPINC1 BRD7 NOS1 MYCN NRF1 ATR TRAF2 IFNAR1 RCC1 LAYN H1-1 AGRP SH2B2 PRKCZ LTBR CARM1 F2R DNASE2 HCAR2 C5 S100B RAD51C ZAP70 PSMB4 FAT1 APC PDCD4 VTN PLP2 H2BC21 XPA AFAP1L2 MAP3K8 GIP USP18 TADA2B TLE3 NFKB1 YBX1 MPL PAX5 CD3E MEF2D UTS2 ABCB7 FKBP1B IRS1 CARD8 SOD2 PIN1 IL5 CD247 NTS PPARG UCP1 MAP2K1 SDCBP CSF2RA STAT3 GNA13 SPTBN1 IRF4 MAPK10 STING1 CD4 MLIP PPP2R5C E2F1 ITPR1 NPC1 NRG1 NAGLU IL17A SATB1 SNRPE MEF2C LPIN1 RSPO3 FOXO3 IFNA17 DES FADD ZNF224 VANGL1 HMGA2 INHBB KRT14 PAX9 CHRM3 PDE6B SPMAP1 ARAF PBX2 ARHGEF11 EIF3A COL17A1 FASLG NR3C2 DBH STXBP4 AGTR2 CEBPB DYSF C1QL1 NSD2 UBA1 IL2RB PSMB9 NDUFAF3 PCYT1A RNF111 GPR17 TNFSF8 TNFSF10 FAS KRT8 NPS ZEB2 BRAF MAP3K12 HOXA10 NKX2-3 LRP6 BUD23 MAPK9 ASS1 KCNA1 FOS SGPL1 GTF2B TCF3 STK38L TANK B4GALNT1 VAV2 SCN7A EPO RAB1B AQP1 COPS5 CD36 IRAK3 SCGB3A2 TFRC IL4 PTEN PDX1 NFKBIA BCL6 ITGA3 NFKBIL1 FBXO25 ERG NMNAT1 USP13 PLEKHA1 GATA3 GPER1 LMX1A RAB5B ELK4 SFN NSD1 ALOX5 IL3 LIMA1 SEMA4D TAL1 GUSB TWIST1 UCN2 COX6A2 PLA2R1 PTGDR ALB SERPINB5 FOXL2 SENP5 ADCYAP1R1 IL6 AKAP13 HDLBP MAX ZNF503 XBP1 TRIM32 CAMK2A PLA2G1B PARP1 RNF43 HDAC4 NFE2L2 SENP6 ISCU RNF7 SMYD3 CIAO2B MAPK8 RFX3 SMAD2 ERN1 OMG GRAP ACTN4 RAF1 ULK1 PLEC USP19 STAT5A RAB7A KLKB1 LAMA5 MYC SGPP2 ADAMTS5 PITX2 TCF12 NBN NOX1 CBX7 CAB39L GADD45B RANBP9 ERBB2 EIF4E ELL SNCB CYFIP2 AIFM1 DOK1 NFATC1 NF1 OSTM1 SYVN1 RB1CC1 SRSF2 MAPK3 RASGRP2 ZNF613 USF1 FCN1 AGTRAP MDM4 PROK2 SENP7 IFNA8 ARK2C KLHL40 HNRNPD ZNF76 EPAS1 REL WNT1 VLDLR MEMO1 E2F4 SERPINF1 CD28 MTCH2 OGT TNFSF13B IRF5 STAT4 IFNA6 PRKAG3 NGF IRF8 CIAO1 PSEN1 BIRC5 CD160 ASH1L AKT3 PML PSMB7 RNASEH2A PIAS2 TP53 UBE2V1 RELB SIRT6 RARB IL13 S100A10 DYNLL1 MAF1 ELAVL1 ITGA4 HERC5 FAF2 PARP9 GPHA2 C1QA IL17D MID2 CCDC134 CSN2 PGR IKZF3 ABCD2 STAT6 AFAP1 EPGN CCND1 IKBKB KRIT1 IGFBP2 TUBG1 F2 DEF6 ROCK2 CCNH TICAM1 MET STAT1 KDM5A MAP3K1 TP73 GEMIN7 CUX2 FOXK1 KRAS SH3BP2 AKT1 ADAR APOC1 CLPP POLDIP3 IFNW1 NFATC3 PRKCD PLA2G10 NANOG RAB11FIP3 YY2 CHD1 SRSF3 DAB2IP NME1 RARG RPE65 SYK HNF4A GLUD1 PTGER1 LRRC19 MAP2K5 RELA NCR3 ESX1 APOA4 SASH1 IL1RN PLEKHA2 TNFRSF4 ZBTB49 TNFRSF6B IFNA4 CTCF PLAUR APOE WWP2 CAT TCL1A BBC3 PRKDC CIC P2RY1 AKR1C3 CREB3 SOX11 MAPK14 NR4A2 CD14 INHA NHLH2 IFNA2 TRIM67 GSTM1 RASA1 RFX2 OXTR PSMD8 GH1 TRH DEK FBXW7 CCN5 ERBB3 MBD2 RHBDF2 SNAI1 RNASEH2B MAP2K7 RBM5 SOX2 ALG2 ILF2 GRB10 B4GALT6 HTR7 PCGF6 PSMB8 BCL2A1 KLRD1 CRY2 RRP1B MYBL2 MAP3K7 CDK7 FABP5 ALKBH5 FBXO8 LMX1B SELP AP3B1 MYCL ABCD1 MAPK11 TRIM13 TBP KITLG TIFA PAF1 CD80 KSR2 EDN1 CHRNA3 UBD OPRK1 TRAP1 KMT5B PRDM1 TGFB1I1 CDH1 PLCG1 CSF3R BTK LMNA FRAT1 TNPO2 CCL5 TOR1A S1PR2 SMAD4 NR4A1 POLG EGF GADD45GIP1 CYSLTR1 MAPK7 LY6D PPP1R3C KLHL21 C3 NAB2 BMP10 PLK4 RAD50 RAC2 TGFB1 RCAN1 WAS HRAS NFKBIB ADAM10 SP1 UBE2J1 EGR3 RASGRF2 PTPA PTGER2 DOCK8 MGMT FOLR1 GFI1 PTPRM FOXO1 PPP3CA ZBTB16 NOS2 ARHGEF17 TCF7L2 EFNA3 HDAC5 SPI1 TREM2 LY9 FASTK IKZF1 LGALS3 FOXD2 TRIM9 NMNAT3 GALP KIFAP3 FGF1 NSUN6 JUN CREBBP SELPLG IL1A NEDD8 IRF3 RNF19A TYMP RPS6KA3 MYO1C NAPRT NCOA2 AFP IKBKE PPP1R3A WDR41 RLN2 NMU ZNF366 UPF2 BORCS8-MEF2B ZNF467 PTPN3 ARHGDIG PTK2 CGAS SPHK1 HNRNPK WT1 VHL KCNJ2 F2RL3 RPSA PELP1 TRIM36 MAPK13 GRP IRF1 IP6K1 CD244 NCR1 LLGL1 IL21 ALOX15B S100P SCAP ARNT CCR4 PPY RPL19 POU2F1 NLRX1 BCL10 CHL1 ST6GAL1 HNRNPA0 EXOSC10 BTG2 IL12A RET LGALS8 FOXO4 TMEM9B GRM5 ATP1A2 TCOF1 MSC RAPGEF1 IFNK MMD PTGS2 PLA2G6 ARHGEF28 RECQL NUMBL RORC OCRL ACKR1 IFNL4 RASSF10 HSD11B2 SLC48A1 ACVRL1 WTIP GPR18 KIDINS220 LMAN1 PBK BHLHA15 MARCKS CSF1R SLC25A4 LILRA3 FYN RASGRF1 PLG VGF H1-6 MSH2 GABRG2 PLCB4 GATAD2B DLG4 ESR2 HMG20A SOX4 RASSF1 PRRX1 NMB TFAP2C GPX1 ADORA2A TSPO F3 MXD4 FAU TAB1 GAST TCF4 LRP8 SCN1B TEX11 RYR2 SOD1 CSF3 VPS4B IFNB1 MED7 GHRHR ETS1 MAPK8IP2 CASR TNFAIP3 MYZAP CTR9 CSF2RB SERPINE1 MAP4K1 PRNP TIA1 CALCR CXCR4 DAB2 POU3F2 NUPR1 SQSTM1 EMD IFNA16 FLNA ACOD1 IL10 ARID1B TH CAPN3 ALX4 NOL3 MICU1 IL16 PDLIM2 GLP1R NEDD4 CST5 LPL TLE1 NCK1 RHBDF1 NPVF TET1 SMURF2 ANKS1A TERT FANK1 MTOR CTBP1 ULK4 SELE GPR32 IFNA21 RPS15 SMAD3 AHR CSF2 TOP2A ASXL1 EPHB1 FGFR3 ITK AP2S1 MUC2 ARHGEF1 PENK CLCN5 EP300 MR1 CAPN1 LRRK2 MAP2K4 S100A6 SP3 EIF4B ZYX BMP2 POLR2A PNPT1 ITCH AKAP8
